Paper: PMC13753672 (part 29 of 61)
Source: Rummagene, which extracts columns of genes from supplementary tables. Genes are given as human symbols even where the study used another organism, and not in the table's order.

Column: PTR-40-6154-s001.xlsx-Sheet1-Unnamed_73
Genes (2018): IRX3, TEAD3, NMNAT2, FYN, GNB4, GYS1, SPATS1, FHL2, LCN2, CSRP1, H2BC9, ANKRD37, CD33, FCGRT, ACVR1, AFF3, FN1, CENPX, FAR1, ARHGAP19, CAV2, PTH1R, MOSPD2, SAMD10, LMO7, AOC1, RGS4, NUAK2, HSPB6, ARHGAP18, CDCA2, NFATC4, SELENOP, DNM3, USP2, MAML3, CYP46A1, ACADM, C1QTNF6, DYNC2LI1, LCTL, LRP2BP, ATP1A3, CABP1, KLF6, WDPCP, PODNL1, LIX1L, GPR88, PEAR1, PTPN14, CISH, CEP89, IFI44, DLX2, ZAN, TRPS1, ADAMTS10, RIN3, PRRX2, ABCA4, LRP4, MAP2, BASP1, FAM107A, TAGLN, H1-4, ARNT2, MT-ND2, SH3BGRL, CNN3, PDZD7, RGN, FMOD, LRCH1, TAP1, VPS28, PCDHGC5, PPP1R3C, PIANP, TMEM45A, RGS8, CALM3, PLPP1, CSAD, RNASE4, SEC24D, FAM20A, PGGHG, SETBP1, GLIS3, GJA5, MXRA8, GLIPR1, ZNF414, ZDHHC9, KLF13, POC1B, KIF18A, PCDHGC4, DOCK1, PKP2, MLLT3, SRPX2, SH3PXD2A, HMGN3, DENND2D, NEDD9, RGS11, ABCC3, TMEM191C, ARHGEF10, MCAM, NIBAN1, WNK4, P2RX3, H1-0, ADAMTS7, TMSB4X, OLFML2B, CHN2, MDGA1, SEPTIN6, PPM1L, GREM1, RSRC1, AQP1, MAP1A, CDC42EP5, KLF12, SYNE3, SP100, GRIK5, LY6D, CNGA2, SLC16A3, TNXB, SLFN5, RNF144A, PTGFRN, BGN, WDR19, TNFRSF25, STK36, RTP4, H4C11, TMEM255A, IGSF9, SPP1, ADAMTS1, RASL11B, PLEKHF1, UNC13C, CARD10, FLT1, NPY1R, OIP5, PYCR1, RAP2A, MMP2, IL34, C8G, HOXA1, ANGPT4, MORC4, CTDSP2, HR, CREB3L1, RNF213, PLA1A, PDE3B, ARAP1, PRKACA, ACSS2, IQANK1, GLT8D2, MBD6, NCKAP5L, IRF5, COL2A1, PIMREG, NAGA, LNX1, GLIS2, IRAG1, SH3RF2, PYROXD2, BHLHE40, PARP14, KIF14, ERG28, KNSTRN, NEK6, PDK1, GRIA1, VNN1, PIPOX, MAP4K3, SERTAD4, CCL17, TIMM17B, SORBS1, ENAH, ANG, TNNI3, AMOTL2, CX3CL1, LRRC32, SELENOW, ITGB4, NAB2, FBN1, F3, GFRA2, GBP2, THBS1, DLK2, TECR, VGLL4, VCAM1, DNAAF3, GLI1, GPR85, TUSC1, TET2, ARSB, FAT2, GPR162, SRGAP2, WFDC12, NRP2, S1PR3, WNT2B, DHCR24, ANP32A, PAK3, KCNN3, JUN, WDR90, NR1H3, MGLL, COL27A1, CD46, NR2F2, KIF20A, TRPV2, PHYH, FABP5, YDJC, C1QTNF5, SOX12, ADAMTS12, AKAP7, GAS7, SH3GL3, BABAM2, APOL6, ENDOD1, BNC2, JAM2, SUSD2, SYCP1, FES, ITGA11, ARHGAP29, NEDD4, CCND1, MBLAC2, ABI3BP, BMPER, GSTM2, KIZ, JADE2, ARL15, PCDHGB7, AGER, MMAB, SOCS3, ATXN7L1, CHRD, ARHGEF19, RUSF1, COL6A5, CAVIN2, OSMR, ANKRD13D, KCND1, PPEF1, CASP7, NFIB, ARMC2, TRPV4, ARHGAP23, BCOR, CD80, ZYX, AFAP1, PRKAG3, TLR7, TKFC, DUSP8, BDNF, HRCT1, ARSJ, DBT, PLEKHH2, CYB561, CDCA3, AOC3, PXMP4, NCALD, PDE8B, PLK1, FOXC1, FER, SULT6B1, FILIP1L, SGSM2, ZFTA, SLC43A1, RASL12, LPAR4, TSPYL4, DSTN, LDHA, ACP3, SOCS2, CDH13, NENF, STAT5A, GBP4, TNC, SOX9, HOXC13, CCNG1, ASAP3, ADARB1, LAMA4, S100A4, TLE2, CORO2B, NUCB2, ADRA1D, GAL3ST2, ME3, PTPN13, FNDC7, DTX3L, IQGAP3, DUSP23, EDNRA, ADCY1, GMDS, ANXA1, NHERF2, RINL, CYP39A1, ITGB3, ZC3H12A, NEIL3, EDN1, PRRC1, ZCCHC24, CYP7B1, GXYLT2, FBLN1, RFTN2, CCDC89, PTTG1, DGKI, NUDT17, CCDC74A, SYT13, FSCN1, PRDX4, PPM1H, CPE, RARRES2, KLHL33, JAG1, ANAPC15, TRIQK, CELF5, CCDC28B, KLF2, HHAT, PEX11G, KMT2E, TARS3, ALOX5AP, NHSL2, FXYD3, PLCB3, TSTD1, TNRC18, ADCK2, CPEB3, GPR17, LGALS3BP, MIDEAS, PTPRF, SCN7A, TMEM95, SH3KBP1, SPARC, RNASEL, OSGEP, PNRC1, ACY3, PSCA, PLOD2, CXCL16, MID1, NR1D1, RBM20, MAML2, MICAL1, TIPE1, KIDINS220, MYCL, STAT5B, TNFSF13, RADIL, CASK, DCHS1, NR3C1, SEMA3F, LMOD1, PHYHD1, PEG10, XPNPEP2, NFIX, DLGAP5, DHRS9, GPR146, MAN1C1, FGFR2, NAALADL1, CD109, GAMT, PPP1R3B, NDRG1, TMC4, COL28A1, SH3TC1, HACD4, SLC39A13, RIPPLY1, DISP2, SCN10A, NFKBIE, KLF7, RDH5, MAB21L3, KIF11, LLGL2, PI16, PARP16, FLT3LG, CRTAP, COL6A2, PCDHGA9, CAMK1D, RHOBTB3, SH2D3C, GLP2R, FAM135B, GAPDH, SAMD5, ALPK1, LXN, GATA3, PRR33, LASP1, TBXA2R, ELOVL6, BMF, CLDN19, IKBKE, DDR2, GALNT15, MECOM, FLRT1, CXXC5, IRS1, GPX7, EOGT, MERTK, ZMIZ1, ACP2, MATN2, MAP3K14, TACC3, HSPG2, MUC1, EGR2, CLDN2, ALDH1L2, CALU, HCFC1R1, MID2, FLRT2, ACAT2, RUNX1T1, SLC29A1, INPP1, SQLE, SLC38A4, MAGT1, KIRREL1, LRRK1, JAK3, BICDL1, HGF, BCL11B, GDPD3, HP, LYPLAL1, OGN, CPED1, COL8A1, SERPINF1, STAT2, RAB27B, STAT1, PARVA, ADGRG6, CYFIP2, ANKRD35, PTGER1, WDR72, SLIT2, PDE1C, FMN1, GALNT18, XKRX, NPPB, ILK, KLF8, RGS3, CROCC2, CCL5, NFKBIZ, PCDHGA3, PCDHGA2, BST1, EFCAB11, ARVCF, ZFHX4, SOX5, RBP2, ZBP1, PKNOX2, MAP3K6, MSRA, SPON2, KAZALD1, ITGA2B, TPM4, TMEM123, TGFA, B3GNT9, RRAS, CDKL1, FUT7, TMEM184A, TCTN2, ENG, NDUFS4, FNDC3B, BOC, MAMDC4, PPA2, SFRP2, RERG, WNT4, ABCD1, YPEL4, GAS6, CCNB2, GPC3, ETV1, SNED1, CSRP2, IFITM2, PKD2, COXFA4L2, PPP3CA, PID1, PLXND1, LDB3, ECT2, CNN2, CLU, PPL, NRM, ADAMTSL2, CENPA, SOD3, ATXN1, GPR35, BORCS7, FST, RGS5, IDI1, VLDLR, MACROD1, PI15, SFMBT2, PRDM11, B3GALNT1, TRABD2B, R3HCC1, RAB32, ZBTB8A, LOX, CTNND1, CENPF, KRT15, DEPP1, GNAQ, COL11A1, NDUFV3, GNAO1, PNLDC1, COL17A1, BBC3, ZMAT1, H3C2, KIF4A, GRPR, CCDC152, UBE2L6, PTX3, PREX2, CDKN1B, LUC7L2, TBC1D8B, PAXX, RYK, OAS2, OGT, PSMB9, TBX18, EFNB1, ANK3, ATL1, PAPOLB, PRICKLE1, DRAM1, CRYBG1, AHR, SDC2, C1QTNF1, CDH2, SRF, ANLN, MND1, FCRLB, ENPP2, SNX32, MKI67, CCDC194, THRA, CELF3, CDKN2C, DIRAS2, ATP6V1G2, SLC2A6, EMX2, UBE2E2, ADGRG1, MINDY2, TMEM35B, TTC28, RTL1, RGMA, PLAG1, STXBP3, POLR3GL, ISLR, PSD3, ITGA1, DHCR7, NPR3, TLN1, SKA2, KLHL23, ANKRD44, HHIPL1, MT-ND1, CNRIP1, SVIL, LYNX1, SORBS3, CARMIL1, LGALS4, PRELID2, GNPTAB, DPEP1, ENPP3, ANKRD55, EPHA4, THSD7A, CIT, CTDSPL, GSTZ1, BCL3, SRI, HTRA3, SSPN, GGN, RUNX2, UNC13A, HEXIM2, PTMS, PLAC1, GLS, EIF4E3, ADAM23, GRAMD2A, AKAP12, MCCC2, NFIA, PMP22, NRBP2, COL18A1, PFKP, TPM1, PRR12, LDHB, EPOR, P2RX7, SGCD, RAB3IL1, WNT6, PPP1R12B, OSCP1, SEMA6D, SMPD3, ABCA1, MGP, SEMA3C, S100A1, SPTBN1, GPC4, NACC2, KCTD7, FADS2, MARCKS, IRF9, BRD3OS, MAPK8IP1, IDH3G, CTDSP1, SFXN3, CARD14, ZFP57, KRT19, CCL11, HECTD2, IL1R1, NPR2, PDE8A, ANK1, TBC1D10C, CXCL10, CP, GM2A, IGFBP6, LOXL1, FERMT2, PDP1, RHBDL1, TIAM2, ENOX1, PLEKHG4, LPP, TXNIP, PDK2, FZD2, TENT5B, COL5A2, LCAT, VEPH1, FGF7, ZNF423, CASKIN1, PDE1A, TAGLN2, PCDHGA10, ZZEF1, ARRDC1, CACNA2D1, PPBP, ARHGAP10, PCOLCE, LMNA, FHL1, NLGN2, ADAMTS16, GFRA1, MVD, SLC12A5, AKNAD1, ARHGEF15, NHS, PELI2, GIPC3, RBFOX2, SLC1A3, MAP4, LCLAT1, KDELR3, HID1, CCDC62, GPRIN3, MPEG1, VILL, CD74, FOXM1, MOB3A, NXF3, CCDC8, ASPM, POU2AF3, CLEC2D, ADD2, KLHDC8B, GYPC, SNX18, FHIP1A, PRR5L, PAPPA, STAT3, TUBB2B, ADAMTSL4, RNF144B, IGF2, MIIP, LTO1, OAZ3, L1CAM, ARHGEF3, PXDN, CACNA1G, SMARCA1, MAPK11, GPR153, TRIB2, FBXL16, CDC42EP1, RARA, TGFBI, MYLK, DAAM2, GPR173, DSE, DUSP15, PIK3IP1, PMVK, MAPT, PAX8, TLCD3B, CUL9, SEC16B, MXD3, SKIDA1, CELF2, NCAPD2, EMILIN1, FOXO6, LOXL2, OS9, GNAI2, CCNA2, LIPG, TEC, SARDH, RAB40B, DGKA, MYO7A, CCDC80, S100A10, NPFF, SULF2, CRYZ, MFAP4, XXYLT1, MGST2, COL4A5, SV2A, CGREF1, TRO, PLEKHG2, KCTD9, LIN28B, HOXA3, SESN1, C4B, MICALL2, GBP7, VIM, SPAG6, SMOC2, P4HA2, NOS2, CXCL17, CERS4, DPT, GBP3, LFNG, SSBP3, RXRA, FSTL1, GREM2, CLDN15, MYLIP, SAMHD1, MSI2, SLC25A12, P4HA1, SORCS1, TIAM1, PSMB8, OSR1, PTGIS, CD82, CKAP2L, TRIM65, STEAP4, ZC2HC1A, H1-3, HOXD8, LRRC75A, CACNA1C, UBA7, DAP, RND3, KLHDC8A, PRSS23, GALNT9, BMAL1, PLXNA4, SLC46A3, TPI1, CPLX2, PLSCR2, RAB30, KRT13, ARL13B, GNG2, ECSCR, NTN3, ARHGDIB, ADGRD1, PORCN, PLCB1, MTSS1, COL1A1, TCF4, OTX1, CAPN5, AICDA, APP, CRYL1, PROKR1, PDLIM5, DPEP2, SPN, MASP1, NNT, SH3BP5, LRP1, ISM1, KCNJ15, PRKCA, TMEM176A, MAF, FOXRED2, PTRHD1, NUDT18, ULBP1, SGCE, TGFB1I1, CAPN1, MSMO1, AFAP1L2, RABGAP1L, IFITM1, HSD11B1, SHANK2, HSPA12B, CEBPD, EFNA5, EPHB3, GAS2, ASPN, FAM13C, PDZK1IP1, TAF9B, FOXC2, UTRN, TMEM263, TNR, ADAM8, A4GALT, TNFAIP3, P4HTM, NPAS3, RAC3, RP9, TAS1R2, BNIP3, WNT5A, DYSF, NPNT, BACH2, GAB3, APBB1, SUGCT, TAPBP, DNASE1L2, AKR1B10, SNCG, PCDHGB4, SEMA6A, DLX4, BUB1B, RAB3D, TSPAN2, HOXA2, PTN, SSBP2, NOG, NFKB1, PROS1, TPX2, PAFAH1B3, AACS, LPL, PTCH1, BBS1, TEX26, PCDH18, CDO1, MAN2B2, EGLN3, TRAPPC6A, LRRC56, KAT2B, NCKAP5, CCL20, SPATA24, PLA2G7, GSN, PRR22, HDAC11, PRR11, HOXD4, ITM2B, TMT1B, CEACAM1, CHD9, NHSL1, FAM162A, RCN1, IFIT3, ASAH2, GBP6, ITGBL1, RNF122, PTK2B, DDR1, EPB41L4A, PCYT1B, TMCC3, CCDC102A, MAP1B, SREBF2, NOD1, PRRX1, SPEG, CNTLN, FBXW9, DENND1A, FZD5, COL6A1, CDON, ZMYND15, BTBD2, SEPTIN8, IL6, CYP11B1, LDHD, TPM2, LRRC75B, SLC25A23, SPATA6, NEK8, SYTL2, NAPRT, PCDH7, EHD3, TCEA3, TMPRSS6, SACK1D, NLRP2, GALE, MMP9, HOXD3, EEIG2, NANOG, PRSS53, FDFT1, ESYT2, MEIS2, LGALS9, TLR2, SH3TC2, CATIP, CNGB1, CALCRL, CFB, RASL11A, TNIP1, IGFBP7, AURKA, ID4, GPR75, PAPSS2, HDGFL3, VAMP2, RBP1, GDPD5, RASSF2, THBS3, PRKG2, IRF7, MTERF2, LRCH2, DECR2, ENO2, NPAS4, ADAMTS9, COQ8A, ADAM12, SESN3, ACOD1, ACOT11, SHANK1, PLEC, LIMS2, INKA2, CCL8, SLC9A9, FHOD3, SMIM19, ANPEP, FAM114A1, CNOT12, GPER1, LSS, ZBTB7C, SMAD6, GULP1, PDE4B, LTBP4, ZFP36L1, ZKSCAN2, EPB41L3, ACTG1, COL11A2, MRAS, EGR1, SPOCD1, TRIM7, KSR1, LRRC55, PLEKHA6, HIPK4, STC1, ANXA8, TNFAIP8, SCARA3, LGI4, KIF26B, ADAMTS14, TSPAN17, RTL8A, ORM1, CLN6, EFR3B, LIMA1, ATP2A3, RHOV, PIEZO2, KRT7, CYB5R3, SOX8, ADM, MYL6, RORC, CLDN9, CDC20, VCAN, DOCK11, TEAD1, KLK14, PLAU, ATP2B4, RBM3, MSRB2, CAVIN3, TLR3, KIF22, IGF1, COMMD10, CLTB, PTGFR, TNFRSF14, BAHCC1, PPP2R3A, COLQ, PHACTR1, G2E3, VGLL3, FBLN5, DDAH2, FKBP1B, ABHD14B, RASGRF2, TGFBR2, HIC1, FDPS, PTOV1, EGLN1, PSRC1, SELENON, TFPI, CCNG2, ABHD16A, RAB6B, OPLAH, CDKN2D, STARD4, CASP12, SOX11, SLC25A24, PRICKLE2, ADAMTS15, TRPV1, LSP1, ABLIM1, GPR39, TBX15, CCN5, F8, TM6SF1, CBLN3, ARAF, PRELP, CLMP, DLK1, GHR, SEMA3B, SERPINB2, RCN3, VEGFD, SLC44A1, MBNL1, PPARGC1A, FAM168A, ARHGEF40, SEMA3A, XKR5, STARD13, FMNL2, TREM2, DTNA, LBP, CCDC34, KCNK3, ADAMTS6, NREP, ARHGAP11A, CCDC17, RASSF4, ITPKB, PIK3C2B, PDGFRA, IL1RAP, GBGT1, SLC66A3, CREB3L2, SLC4A4, CPQ, ACTG2, S100A13, MPP2, FOXP1, ATP6V0A4, LENG8, PSTPIP1, TNFRSF18, FNDC1, SLC12A2, TM7SF2, KMT5C, COL12A1, TCF7L1, ISOC1, CCN1, SCRN1, HOXA4, HSPB2, PTCH2, RBMS2, CEP112, CXXC4, WNT10B, CENPM, ITIH2, RNF125, CD34, PCDHGA8, PHETA2, NNMT, WASF2, KIF2C, PLXNA3, VWA5A, CD248, LOXL3, RTN4RL2, GLIS1, ARHGEF28, TM6SF2, CARMIL3, GPSM3, PLD1, TRDMT1, PLEKHA4, RNF150, EBF2, LRP5, IDH2, HSD17B14, SMIM40, TMEM107, MDFI, PLEKHA2, MCC, SMCO3, MX2, MGST3, SPARCL1, PCDHGA6, MRGPRF, UBTD2, FXYD1, MMP17, PLCD1, EFHC1, UBE2C, STON2, SLAMF8, PKIA, ZHX1, ECM1, PLAT, CAST, RAPGEF3, PHF19, ZFPM2, PKP1, S100A16, OBSL1, DGLUCY, CLVS1, ARMCX4, LSMEM2, FAM124A, MCF2L, IL6ST, MGMT, KIF23, ACVRL1, LBH, FAT4, DPYSL3, FZD1, ARID5B, GLDC, CAMTA2, ARHGAP31, TLR1, THY1, DLX1, EBF3, KIF15, PHPT1, ZFP28, PIF1, CASP14, ENO1, CIB2, ABCA9, LRRC17, CSGALNACT1, SAMD9L, CRACR2A, ANKRD1, PTPN6, SLC2A10, MSRB3, CXCL12, ICAM5, DEPDC1, TSPAN32, PRRT2, THBS2, ARHGAP33, EML1, ATG16L2, PYGO1, TMEM176B, PARPBP, LCA5L, RPS2, KIF21B, SYNPO, ATL3, HERC3, PDGFC, PCCB, RIN2, SLC10A6, GLIPR2, DIAPH3, SMAD9, MATN4, H1-2, NTRK3, AGT, PDCD4, AP1S2, WT1, BCO2, SHPK, XRRA1, MSH5, F5, PITPNM3, CXCL5, FBXO31, XBP1, CACNB2, OMP, PDGFRB, TRPM6, KYAT3, HOXA7, COL4A6, SIX5, SEPTIN5, ARRB1, FAM171A2, LPCAT2, TGFB3, WDR6, MFAP5, KCTD15, CC2D2A, FRAS1, COX6A2, AHDC1, CDH11, GPC6, IDS, OMD, COL1A2, FADS1, MTSS2, DLG4, IL16, ATP10A, CLMN, CYP1B1, SYNM, LAMB3, CRLF1, NUSAP1, RIGI, MT-ND5, ISG15, SYN1, HMMR, RACGAP1, H2BC4, TIMP1, NOL4L, TBX6, PGK1, IKZF2, ARL6IP5, MSI1, TSC22D3, SLC2A13, LTBP2, EVA1B, GJC2, KIRREL3, CDK14, ZBTB16, CRIP1, SYNPO2, EPM2A, CPEB1, TG, ACTN3, HDAC7, PRKN, HES1, P3H3, CTSO, IGF2BP3, CUL7, CHD3, DCHS2, DCN, CAMK2A, RGL1, LANCL2, NARF, CREB5, MRTFA, H2BC12, DDX60, INHBB, SMARCA2, NCAM1, LGALSL, CARNS1, RHBDF2, IL15RA, RUBCNL, RNASE10, RNF207, XK, STRA6, SMIM1, GARIN1B, PSD4, COL6A3, ARHGEF9, CASP4, H3-3B, ANXA2, FAM131B, DQX1, NSDHL, GP1BB, ZBTB4, AK5, PLPP3, TGFB2, SCN2A, CFAP100, CCDC148, IGLON5, KLHL38, TNFSF12, PCDHGA12, DZANK1, SNAI2, RSU1, BORA, MCUB, CUBN, TGIF2, CAPNS2, ITGA6, ASS1, NYNRIN, AURKB, VPS9D1, HSD17B7, PLP2, STARD10, PRUNE2, GSTT1, ANTXR1, LRBA, ADAMTS2, ZBED3, MX1, LAMA5, HIVEP3, ATOH8, HYI, CDC42EP3, ABCG2, NICN1, APOBEC1, EXOC4, RTL5, COMP, B4GALT2, DLGAP2, EVL, FHOD1, PRAG1, PER1, ISG20, AK1, TCF25, NUAK1, ANKLE1, OAT, STX1B, PCDHGB1, PHYHIPL, AMOT, AMT, GNG12, NEXN, DDO, PAK1, THPO, MR1, SH3PXD2B, LURAP1L, LAMB2, IVD, RBM43, CDC25C, SDC3, MMP19, FCHSD2, SLC8A1, RBMS3, RECK, KCNIP3, SAP25, ADHFE1, EGF, SERPINE2, C3, APLN, MAP2K6, MT-ND4, NOX4, E2F7, TMEM44, NPTXR, CHST3, HTRA4, LRRC8E, PHKB, TCF7L2, PARP12, CNIH2, RASGRP3, CTPS2, ADGRA2, IFITM3, ZMYM3, COL5A3, EHF, CDHR1, VCL, PPFIBP2, SH3RF3, TUBA1A, MN1, TENM4, CDH17, SUSD1, NRGN, PLAC8, C2CD5, TLN2, RGS2, LPIN1, CMPK2, LMO4, PRCD, ACKR3, SLC27A3, ARHGEF39, BIRC3, FAM110B, ANO1, IL13RA1, SEMA4G, TET1, IL18, LIFR, UBD, DNM1, SUSD6, CDC42EP2, CCDC122, SLC25A29, ACTA1, FOXS1, FAS, ARHGEF25, SLC2A9, GLI3, ADGRL2, EEF2K, LRRC4C, BCORL1, HSF2BP, DAG1, FKBP14, LGALS1, CACNA1A, EFCAB3, COL20A1, SYN3, TST, FAM229B, MAPK3, HMCN2, PCLAF, ADAM33, SH3D19, APLP2, CAPN6, GLRX, GAS2L3, MYH10, PRSS22, TICAM1, EPB41L2, CCDC39, PARP9, MYL9, MAB21L1, ESR2, TROAP, MTUS1, H2BC8, SCARA5, ARHGEF17, BLOC1S1, KLK10, ACAT1, HMGCS1, INHBA, GGT6, TGM2, CCNB1, CSDC2, S1PR1, FBLN2, SSBP4, BCL9L, IZUMO4, MAGED2, NAT14, OCRL, CFAP46, SPACA6, SEPTIN11, ADAMTS4, EVI5L, BICC1, DRAXIN, ACTA2, HCN3, ECE2, ARRDC4, CALHM5, TFAP2A, LY6S, FEZ1, CCND3, SAPCD2, RTL8C, TSC22D2, ALDH5A1, TGFBR3L, ULK2, CASP1, MEGF6, CCBE1, PROB1, IGIP, GCNT4, IFI27, IP6K3, CTSH, DENND2A, MUC2, GNG11, TEK, CYP2S1, NEGR1, VPS37D, PILRA, DLC1, METTL27, GAS1, COL16A1, TNFAIP6, INPP5D, TRERF1, PDGFB, PFKL, DCLK1, GGTA1, RFX5, DHX58, MVK, COL3A1, CFAP36, PTK7, DCXR, PAWR, UPK3B, S100A11, FAM43A, S100G, NOL3, ABHD18, ALDH3B1, TNS1, H2AX, CAV1, TYSND1, TOB1, OXCT1, ALG14, GPR135, NFATC2, PCDHGB2, NMI, SERPING1, CRIM1, IFT27, TUBB3, PFKFB3, OSR2, CXCL1, SLIT3, CHPT1, MOV10, ACSL3, EMC2, CD38, TMEM119, SYNGAP1, TRAF3IP3, BNC1, NAALAD2, KRT83, COPZ2, CHST12, GDPD2, OLFML3, JARID2, ANXA6, MYL4, CPEB2, USP18, HMGCR, FADS3, ARAP3, PBX1, ALDH3B2, NOTCH1, MAN2C1, PRC1, GJB5, RAB27A, RAB36, PFKFB1, HLX, PDZRN3, ANGPT1, TNMD, PHKA2, COL5A1, POSTN, CCND2, AQP3, ROR1, PAQR4, FARP1, PCDH19, SERPINB8, GPSM1, ALDOC, SCD, FNTB, STAP2, POLD4, SIRPA, PLTP, PPIC, PCYT2, VDR, TNS2, RALGDS, CLIP4, INHA, CCN2, APBA1, PALLD, MAGI3, ASPA, VEGFC, TSLP, TBC1D9, ENDOU, KALRN, PCDHGB6, NOTCH3, MMP28, IRGM, SLC5A9, FGF23, KCTD14, CDKN3, PRSS27, AJM1, ADGRB2, MEIS1, PPP1R1B, TRIM43B, ADGRE5, NRIP2, TMEM14A, CRISPLD2, MRPL54, TIMP3, CDKL5, ATRAID, SPRY1, PRND, MTURN, MYADM, EML2, PDGFRL, FLNA, TMSB10, SYNC, ACADSB, MEIOB, SVEP1, MAN2A1, EHD2, FOXO3, ATP7B, NR2F6, ORM2, SSC5D, HAS2, IL1RN, SLC16A4, NGLY1, EBF1, CAVIN1, APOD, PAPPA2, CCN4, CLCN6, THSD4, MT-ATP8, SLC7A3, MIS18BP1, ALDH6A1, CENPE, PLCB4, CHST1, GRB14, PXYLP1, SAMD14, RHOJ, SPIB, FYB1, FBLIM1, CAPS2, GGT7, LGALS2, GLI2, TLR6, P4HA3, CYGB, CALML4, ADAM19, ABCB11, SORBS2, KIFC1, PLEKHG5, EPHB6, GPR176, EPAS1, SIK1, SHROOM3, TRIL, PCDHGA4, STEAP2, XAF1, KANK1, DES, EPB41L4B, AK3, MXD4, ZHX3, HACL1, PSD, ARHGAP20, ADAMTS5

Column: PTR-40-6154-s001.xlsx-Sheet1-Unnamed_74
Genes (725): CITED1, VWF, DYRK3, SLC35E3, FAIM2, TMEM201, MCM10, SCO2, NIP7, RRS1, CHCHD4, SLC20A1, GSR, PRRG4, ZNF697, DERPC, CTSW, LRP8, ZNF418, KANSL2, NASP, MFSD11, RPUSD3, PARVG, PLB1, SGF29, ELOVL4, IL33R, TUBA4A, TEX2, ZSCAN18, RCC1, ITGB2, FKBP4, GPRC5A, PVR, PLAUR, TMEM202, CDC7, DGAT2, BAX, RMP64, DNPH1, MFAP3L, PCNA, ZDHHC14, ZNRD2, LGR6, GRHL1, ARHGAP22, GSTA5, VWA3A, RELT, SRGAP1, SEMA3G, EPPK1, ATP8A2, DTYMK, DNHD1, PHLDA1, CELSR1, MRPL34, DND1, UTP18, MRI1, RPGRIP1, SLC19A2, CSF1R, COA7, MYBL2, ATP8B4, IFRD2, PITPNM2, NECTIN1, PPAT, SLC20A2, NEK10, TOM1, CCNE1, MTFR1L, NME1, ALOXE3, CHPF2, SLC61A1, TMEFF1, GPC1, ZIK1, CDCA5, RFLNB, CDKL3, LYRM1, CIART, PPP1R15A, GSS, LRRC14B, TEX14, HYOU1, SEPTIN1, AHSA1, NR1D1, ERN1, GLA, CALR3, SLC66A1, MED22, DDX18, NPHP4, STX1A, TEDC2, POR, ZFPM1, HGH1, P2RY2, FGFR3, HMGCS2, CCDC51, PRR7, EID3, COMTD1, TRMT2A, SLC43A3, TRIM37, PSMC2, NXPE3, IGFBP4, WFS1, ST6GALNAC4, CEBPB, CFAP184, ALAS1, TXN2, DNAH10, PTPN22, DGCR8, CYSTM1, TMEM238, GSDME, UGT1A8, PRPF4, DNMT3L, CDC34, PLIN2, POLR3E, FRAT2, ARHGAP44, ALG1, NEURL3, MEGF11, DHRS3, MYL11, CHEK2, CDR2L, UNG, NEU1, CGAS, MTBP, PDE2A, MOCOS, VMA12, NYX, BARD1, ZFHX2, IRS2, MTTP, ZFP69, PTRH1, MCOLN1, CD93, E2F1, CRYBG3, ATP6V1F, GRPEL2, RAB20, GCH1, IER3, CYP1A1, OLFM1, MRPL16, BLVRB, PHF5A, SLC1A2, NFATC2IP, ITPRIPL2, RBM38, MAK16, E2F2, CADM4, SERAC1, MRPS18B, TNFRSF21, ASGR1, CTSA, DUSP3, KLF5, RECQL4, ADGRA3, GSTA4, TARBP1, PLCB2, EFCAB5, PEX11A, ENKD1, GSTO2, HAUS4, GPATCH3, SIRAL1, TWNK, ANKRD33B, CILK1, RAD54L, CLCN7, NUP93, AFG2B, DCTPP1, RITA1, PTGS1, KRT17, SQSTM1, CCR7, SBK1, ANGPTL6, TXNRD1, NOP10, LETM1, PABPC1L, CFAP74, GRTP1, ESAM, SLC40A1, OGDH, VGF, SERP2, SETD6, KLC2, GSTA2, RHEBL1, ESD, NHP2, VNN1, AARS2, NRCAM, KDSR, BPGM, UBE2T, ZC3H8, FLCN, HPDL, RMI2, GEMIN5, GDPGP1, GGCT, CIAPIN1, NOL9, DTL, POLR1A, SLC48A1, OSGIN1, URB1, RRP12, RAB37, EEF1AKMT4, TNS4, POLR1E, SLC25A5, BBLN, CHAF1A, TMEM179, DCUN1D4, CNGA3, ETHE1, SLC22A23, BRCA1, PLET1, S100A3, KCTD13, NDC1, NR1D2, EPB41, WDR62, MCRIP2, GPN2, ANGEL1, GCLC, TIMM10, CFAP161, PCGF6, RPA2, TOR2A, IL1A, DEPDC7, CBR3, FHDC1, SDCBP2, SPOCK2, LGALS8, HMGA2, MRPL12, ACSBG1, SLC11A1, SLC35B1, POLR1B, NOP56, BEND6, OTOG, BCL7A, GAREM2, HLF, TAF7L, RND1, IFRD1, UPK1A, TCF23, PGD, DUSP2, SSTR5, TGM3, TAF6L, AEN, FTL, CHAD, FUCA2, UPP1, MYL6B, INSL6, OXTR, TRMT61A, UMPS, MCM3, FZD3, CD300LB, PPA1, NOP2, CYP26B1, ABI3, DCTD, MMP10, ZMYND19, DLGAP1, METTL13, IL36G, CREG1, IGSF9B, SLC39A2, HMGXB3, ADORA2B, EXOSC2, HOOK2, DNASE2, CYCS, IDE, NKAIN1, PPAN, RRP9, LTA, PSMB3, RDH13, HSD3B7, LIG4, DDN, PWP2, CCDC86, AARSD1, FNIP2, ALDH3A1, STRBP, ATP23, PNPLA2, MFSD1, MDN1, SLC39A6, TBC1D2, ABCB6, PARD6B, PRXL2A, MCM2, EIF1AD, RAB11FIP1, SLC16A13, KLK6, GDNF, ABCC1, SRXN1, ICA1, CHRNB2, COX5A, MSH6, DNAAF5, LRRC8D, NIF3L1, TRIM63, BCL2L15, SYNGR1, RIOX2, BRME1, CYBRD1, RNF157, DUSP4, BYSL, PIK3R5, PTGES2, SIX4, PIGW, RENBP, DUSP28, DNAJA4, ELFN1, XDH, PINX1, DHFR, NXT1, SLC1A4, NCBP1, POLA2, DDX21, LIX1, PADI2, CNBD2, FASTKD3, TDRD6, HEATR1, CDPF1, HSP90AA1, CTSL, NRXN2, SLC8B1, ETS2, MCTS2, EFNB3, MFSD2A, PHOSPHO1, SLC7A11, GSTP1, CCDC170, IL4R, GPRIN2, PROCR, LAYN, DPH2, OBSCN, PSMD5, OGDHL, CMYA5, AMHR2, GBE1, RANGAP1, PNO1, TMEM154, MCM4, MMP3, RAB5IF, MYRFL, SHKBP1, IL18RAP, FEN1, FGFBP1, GALNT11, SQOR, RFC3, PRDM9, ORAI1, NQO1, HAVCR2, UTP4, MYH11, TALDO1, PRDX1, NYAP1, CCR1, SLC39A4, SOAT2, HSPBAP1, DUSP9, MCM5, POGK, CBR1, SELP, TXN, MRTO4, SLC5A6, REEP6, GSTA1, TMEM38B, PCDHA9, GLYAT, OSER1, FOSL1, THBD, SERPINE1, LRRC4B, HROB, HMOX1, PPM1G, MCM6, POLE2, GLUL, SPAG4, HSPA4L, SEPHS2, TTF2, DPP7, DNA2, SLC19A1, NLRC3, ARV1, TNFRSF12A, IFI30, SHMT1, RTN4IP1, TTN, VAC14, CAGE1, MCM8, POPDC2, ATP6V0E2, CDH24, CHAF1B, MPHOSPH10, MREG, AFG2A, ABCC4, MTFP1, TRMT6, ALPI, ARHGEF4, SERPINI1, RNF183, RAD51C, FAM171B, PLA2G4C, DHX37, QRSL1, HHIPL2, PCOLCE2, TECTA, KRT8, GNPDA1, PLEKHO1, ERCC8, POLE, ENPP4, ALS2CL, MPI, MRM3, GALC, TONSL, GSTO1, MAOA, KLHL21, SLC29A2, GGA2, ATP6V1D, WDR75, HELQ, PRTG, SINHCAF, CMSS1, LYSET, CDCA7, SMCR8, PPCS, ABCC2, GEMIN6, MARK1, NAGPA, FGF21, BDKRB2, UFSP1, CIAO3, PLA2G4B, PFAS, SLC16A10, SAT1, GPANK1, TMEM132A, AMIGO1, IL12RB1, MED18, SLC17A5, GDPD1, NPLOC4, ANKRD9, ATP13A4, SMOX, SLC10A3, CDC6, EME1, SF3B4, HSPH1, GPAT3, TDRP, ORC1, ATP6V0B, SDHAF1, TLCD2, C1QBP, GNL3, RPP40, RAMP3, NLRP10, ADSS1, ENTPD5, ZSWIM7, SLC25A37, PMM1, FAM180A, SLC25A33, MICU1, TBR1, CDT1, CTH, GET3, KCNJ14, RAP1GAP, CD68, GPLD1, LMNB2, NR5A1, GRHL2, LRRC24, HMGA1, TSKU, TTLL7, MMP13, THEM6, MOAP1, SAYSD1, CCDC78, LYAR, DDX31, GCLM, RPA1, CSRNP1, RNASE1, SLC16A5, EXO1, ALS2, OIT3, ARPC5L, UAP1L1, SLC4A8, RGS17, RTL10, CARD14, RHOBTB2, GPR137B, ITGB7, PRDX6, DNAAF2, CDC45, PPARG, LRRC8B, PUS1, MMD, PRKAR1B, ALG3, ATP8B3, TIMELESS, PARVB, PLK3, SLC6A9, TRIM36, GRWD1, ACOT13, RIBC1, COQ10B, CYP2U1, PIDD1, POP5, LEPR, CLN8, NOL6, SLC15A3, CD53, CCDC124, MANBA, NOC2L, MSANTD3, SLC39A10, SRM, SLC37A2, ITPA, PPARGC1B, SMG5, ANKMY1, ZFAND2A, PTGS2, SPNS1, EVPL, GINS3, AUNIP, CLBA1, TYMP, MRPL22, LIF, TBL3, SPTBN4, MYBBP1A, SLC45A3, FSD1, CD300A, LSMEM1, SLCO4A1, CTSZ, POLD1, MAST1, HSPE1, USP39, SLC12A9, RBM19, NDUFAF4, MFSD6, ADRM1, AMPD3, FASTKD4, ERO1B, GSTA3, PLA2G4A, SLC16A11, ZXDA, NOL8, COPRS, VPS37B, ABCF2, SLC35F1, NOLC1
